Paper: PMC11224332 (part 2 of 2)
Gene lists read by software from the paper's tables and supplementary files (Rummagene). Names were converted to human gene symbols, whatever the organism studied; row order is not kept.

Column: 41386_2024_1807_MOESM1_ESM.xlsx-S4-Unnamed_2; 41386_2024_1807_MOESM1_ESM.xlsx-S5-Unnamed_2; 41386_2024_1807_MOESM1_ESM.xlsx-S6-Unnamed_2; 41386_2024_1807_MOESM1_ESM.xlsx-S9-Unnamed_2; 41386_2024_1807_MOESM1_ESM.xlsx-S10-Unnamed_2; and 3 more
Genes (10): ACP1, ADCK1, B3GLCT, DOC2A, FUCA2, GLRX5, GMPPB, HIBADH, MMAA, TTLL12

Column: 41386_2024_1807_MOESM1_ESM.xlsx-S7-Unnamed_1
Genes (1321): A2M, A4GALT, A4GNT, ABLIM3, ACADSB, ACADVL, ACAP2, ACAT2, ACE, ACP1, ACP5, ACP6, ACVRL1, ACYP2, ADA2, ADAM22, ADAM23, ADAMTS13, ADAMTS5, ADAMTSL1, ADAMTSL2, ADGRE2, ADGRF5, ADGRG1, ADH1B, ADH5, ADH6, ADI1, ADIPOQ, ADSS1, AFM, AGRN, AGT, AHSG, AIF1L, AK1, AKR1A1, AKR1B1, AKR1C3, AKR1C4, AKR7A2, AKR7A3, ALAD, ALCAM, ALDH1A1, ALDH2, ALDH3A1, ALDH3B1, ALKBH3, ALPG, AMIGO2, AMY1A, AMY2A, AMY2B, ANG, ANGPT1, ANGPT2, ANGPTL1, ANGPTL3, ANGPTL4, ANKRD27, ANTXR2, ANXA1, ANXA11, ANXA2, ANXA4, ANXA5, AOC1, AP1G2, AP2A2, APCS, APLP2, APMAP, APOA4, APOA5, APOB, APOBEC3G, APOC1, APOC3, APOE, APOF, APOH, APOL1, APOL3, APP, ARB2A, ARF4, ARFIP1, ARG1, ARHGAP25, ARHGAP45, ARHGEF25, ARL3, ARRB1, ARSB, ARSK, ART3, ART4, ASAH2, ASF1A, ASGR1, ASIP, ASL, ASPH, ASPN, ASRGL1, ATP1B2, ATRN, ATXN3, AZGP1, B3GALT6, B3GLCT, B3GNT2, B3GNT8, B4GALT1, B4GALT2, B4GALT6, B4GALT7, BCAM, BCAN, BDH2, BDNF, BIN1, BMP7, BMPER, BOC, BPHL, BPI, BPIFA2, BPIFB1, BPNT1, BPNT2, BRSK2, BST1, BTC, BTD, BTN3A3, BTNL8, C1QC, C1QTNF3, C1QTNF5, C1QTNF9, C1S, C1orf198, C3, C4BPA, C5, C6, C7, C8G, C9, CA1, CA10, CA11, CA13, CA3, CA6, CA8, CACNA2D3, CADM1, CALCB, CAMP, CAPN2, CASP3, CASS4, CAT, CBL, CBLN1, CBLN4, CBR1, CBR3, CCDC126, CCDC134, CCDC80, CCL11, CCL14, CCL15, CCL16, CCL17, CCL18, CCL21, CCL22, CCL23, CCL25, CCL28, CCL3, CCL3L3, CCL4L1, CCL5, CCL7, CCL8, CCM2, CCN4, CCN5, CCNH, CCS, CD109, CD14, CD160, CD177, CD200, CD200R1, CD209, CD274, CD300A, CD300C, CD33, CD36, CD4, CD46, CD48, CD55, CD58, CD59, CD5L, CD7, CD72, CD8A, CDCP1, CDH17, CDH5, CDHR5, CDKN1B, CDNF, CDON, CEACAM8, CEL, CELA2A, CETN3, CFB, CFD, CFH, CFHR1, CFHR2, CFHR3, CFHR4, CFHR5, CFI, CFL2, CHAD, CHGA, CHI3L1, CHI3L2, CHIT1, CHKB, CHL1, CHRD, CHRDL2, CHST11, CHST12, CHST15, CHST4, CHST9, CILP2, CINP, CLEC11A, CLEC12A, CLIC5, CLINT1, CLMP, CLN5, CLPS, CLSTN2, CMBL, CMPK1, CNDP1, CNP, CNPY3, CNRIP1, CNTFR, CNTN1, CNTN2, CNTN4, CNTN5, CNTNAP2, COCH, COL10A1, COL11A2, COL15A1, COL18A1, COL1A1, COL2A1, COL3A1, COL6A1, COL6A2, COL6A3, COL9A1, COLEC11, COLEC12, COLGALT1, COMP, CPA4, CPB1, CPB2, CPLX1, CPM, CPN2, CPNE1, CPOX, CPQ, CPXM1, CPZ, CR1, CR2, CRABP2, CRADD, CRAT, CREB3L4, CREG1, CRELD1, CRHBP, CRIPTO, CRISP2, CRISPLD2, CRLF1, CRNN, CROT, CRP, CRTAC1, CRTAM, CRYBB1, CRYGD, CRYZ, CSF1R, CSF2RB, CSGALNACT2, CSRP1, CST1, CST2, CST3, CST4, CST5, CST6, CST7, CTRB1, CTRB2, CTSB, CTSD, CTSH, CTSO, CTSS, CTSV, CTSZ, CXCL1, CXCL10, CXCL12, CXCL16, CXCL5, CXCL6, CYB5A, CYB5R2, CYRIB, CYTL1, DAPK2, DARS1, DBI, DCLK1, DCTPP1, DCXR, DDOST, DDT, DECR2, DEFB1, DHX58, DKK1, DKK3, DLK1, DLK2, DLL1, DLL4, DNAJB1, DNAJB12, DNAJB14, DNAJB4, DNAJB6, DNAJC17, DNER, DNPH1, DPEP1, DPEP2, DPP7, DPT, DPY30, DSCAM, DSG2, DTD2, DTYMK, DUT, DYNLL2, EBI3, ECH1, ECHS1, ECI2, ECM1, EDAR, EDIL3, EFEMP1, EFNA3, EFNA5, EFNB2, EGF, EGFLAM, EGFR, EGLN1, ELANE, ELMO1, EMILIN3, ENG, ENGASE, ENO3, ENPEP, ENPP2, ENPP5, ENPP6, ENPP7, ENTPD5, ENTPD6, EPB41, EPHA1, EPHA10, EPHA2, EPHA4, EPHA5, EPHB1, EPHB2, EPHB4, EPO, ERAP1, ERAP2, ERBB3, ESAM, ESD, ESM1, ESS2, ETFA, EVA1C, F10, F11, F13B, F2, F5, F7, FABP1, FAH, FAIM, FAM151A, FAM171B, FAM177A1, FAM20B, FAM3B, FAM3D, FAS, FBLN1, FBLN5, FBP1, FBP2, FCER2, FCGR2A, FCGR2B, FCGR3B, FCMR, FCN1, FCN2, FCRL1, FCRL3, FCRL4, FCRL6, FCRLB, FER, FETUB, FGF23, FGFBP1, FGFBP3, FGFR1, FGFR3, FGG, FGL1, FGR, FH, FHIT, FIS1, FJX1, FKBP1B, FKBP2, FKBP4, FLRT2, FLRT3, FLT4, FMOD, FN1, FOLR3, FOXO3, FRZB, FSTL1, FSTL4, FTCD, FUT3, FUT5, FUT8, GAA, GALNT13, GALNT16, GAS1, GAS6, GATM, GCA, GCKR, GCLM, GDF15, GFER, GFRA1, GFRA2, GFRAL, GGH, GGPS1, GHR, GKN2, GLB1, GLCE, GLIPR2, GLO1, GLRX, GLRX2, GLRX3, GLTPD2, GM2A, GMPR2, GNLY, GNMT, GNPDA1, GNPTG, GOLM1, GP1BA, GP6, GPC1, GPC5, GPCPD1, GPNMB, GPX7, GRAMD1C, GREM1, GREM2, GRN, GSN, GSR, GSS, GSTA1, GSTM1, GSTM3, GSTM4, GSTO1, GSTP1, GSTZ1, GUK1, GXYLT1, GZMB, GZMK, H6PD, HADH, HAGH, HAPLN1, HAPLN4, HAVCR1, HAVCR2, HBZ, HDGF, HDGFL3, HDHD3, HEBP1, HEXB, HEXIM1, HEXIM2, HGD, HGFAC, HHIP, HIBCH, HK2, HMOX1, HNRNPAB, HOMER2, HP, HPGDS, HRG, HS6ST1, HSD17B14, HSP90B1, HSPA13, HSPB1, HSPG2, HTATIP2, HTN3, HTRA1, HYAL1, IBSP, ICAM1, ICAM4, ICAM5, ICOSLG, IDH1, IDI1, IDI2, IDUA, IFI16, IFIT3, IFNAR1, IFNGR1, IGDCC4, IGF1R, IGF2R, IGFALS, IGFBP1, IGFBP2, IGFBP3, IGFBP4, IGFBP5, IGFBP7, IGFLR1, IGLL1, IGLON5, IGSF3, IGSF8, IL10RB, IL12B, IL12RB1, IL15RA, IL16, IL17B, IL17RA, IL17RD, IL18R1, IL18RAP, IL1R1, IL1R2, IL1RAP, IL1RN, IL20RA, IL22, IL22RA2, IL27RA, IL2RB, IL33R, IL36R, IL5RA, IL6R, IL6ST, INHBB, INHBC, INPP5B, INSL5, INSR, IRAG1, IRF3, ISG15, ISLR2, ISOC1, ITGA2, ITIH1, ITIH2, ITIH3, ITIH4, ITIH5, ITLN1, ITPA, ITPKA, IVD, JAG1, JUND, KCNAB2, KDR, KIAA1549L, KIRREL2, KL, KLB, KLC1, KLK10, KLK11, KLK12, KLK13, KLK14, KLK3, KLK7, KLK8, KLKB1, KLRB1, KNG1, KREMEN1, KRT1, KRT20, KRT5, KYNU, LAG3, LAMC2, LANCL1, LAP3, LARGE1, LAYN, LBP, LCN1, LCN2, LCP1, LCT, LDHB, LDLRAP1, LEAP2, LECT2, LEFTY2, LEPR, LGALS2, LGALS3, LGALS3BP, LGALS4, LGALSL, LGMN, LHB, LIFR, LILRA2, LILRA3, LILRA4, LILRA5, LILRA6, LILRB1, LILRB2, LILRB3, LILRB5, LINGO1, LIPN, LMAN2L, LOXL3, LPO, LRIG1, LRIG3, LRP10, LRP11, LRP12, LRP4, LRP8, LRPAP1, LRRC15, LRRC32, LRRC4B, LRRTM4, LSAMP, LTF, LUM, LY75, LY9, LYPD3, LYPLAL1, LYVE1, LYZ, MAGI2, MAN1A2, MAN1C1, MAN2B2, MANBA, MANEA, MANF, MANSC1, MANSC4, MAPK12, MAPK13, MAPK3, MAPK8, MAPK9, MAPKAPK2, MAPRE1, MAPRE2, MASP1, MATN2, MATN3, MATN4, MAX, MBL2, MCEE, MCEMP1, MCF2L, MDGA1, MDGA2, MDK, MET, METAP1, METTL24, MFAP2, MFAP4, MFGE8, MGAT1, MGAT2, MGAT4B, MGP, MIA, MIF, MMAB, MMP1, MMP10, MMP13, MMP19, MMP7, MMP8, MMP9, MPO, MPPED2, MRC2, MSMB, MSMP, MSR1, MST1, MTHFD2, MTHFS, MTHFSD, MTRF1L, MVD, MX1, MXRA7, MXRA8, MYBPC1, MYOC, MYOM2, MYORG, MYZAP, NAAA, NADK, NAGK, NAGLU, NAGPA, NANS, NAPG, NAXE, NBL1, NCAM1, NCAM2, NCAN, NCR1, NCR3, NDE1, NDST1, NECTIN4, NELL1, NEO1, NETO1, NFASC, NHEJ1, NID1, NID2, NIT2, NLGN1, NMB, NME1-NME2, NME4, NMRAL1, NMRK1, NMT2, NNMT, NOG, NOTCH1, NOTUM, NPDC1, NPL, NPNT, NPPA, NPPB, NPTX1, NPTXR, NPW, NQO1, NQO2, NRCAM, NRP1, NRP2, NT5C2, NT5C3A, NT5C3B, NT5DC3, NT5E, NTF3, NTM, NTN1, NTN4, NTNG1, NTRK2, NTRK3, NUCB1, NUDCD3, NUDT12, NUDT2, NUDT5, OAF, OBP2B, OGN, OLFM1, OLFM2, OLFML3, OMG, OSMR, OXT, P4HB, PAICS, PAM, PARK7, PCBD1, PCDH10, PCDH9, PCNP, PCOLCE, PCOLCE2, PCSK1, PCSK2, PCSK7, PCSK9, PCYOX1, PDCD1LG2, PDCD5, PDCD6, PDCD6IP, PDE5A, PDGFD, PDGFRA, PDGFRB, PDGFRL, PDIA5, PDLIM1, PDLIM4, PDXK, PEAR1, PECR, PENK, PF4, PF4V1, PFKM, PGLS, PGLYRP1, PGLYRP2, PGLYRP3, PGM1, PGM2, PHPT1, PI3, PIGR, PILRA, PIP, PKDCC, PKP2, PLA2G12B, PLA2G2A, PLA2G7, PLA2R1, PLAAT2, PLAU, PLAUR, PLCG2, PLD3, PLEK, PLEKHA1, PLEKHA7, PLG, PLTP, PLXNA1, PLXNA4, PLXNB2, PLXNC1, PLXND1, PMM2, PNKP, PNLIPRP1, PNP, POFUT1, POFUT3, POGLUT3, POLM, POR, POSTN, PPA1, PPA2, PPCS, PPIC, PPID, PPIE, PPIL1, PPP1R14A, PPP1R1A, PPT1, PRDX1, PREP, PRKCSH, PROC, PROK2, PROS1, PRSS22, PRSS27, PRSS3, PRSS57, PRSS8, PRTN3, PRXL2A, PSAP, PSAPL1, PSAT1, PSG3, PSG5, PSG9, PSMB4, PSMD9, PSME1, PSME2, PTEN, PTGDS, PTGES2, PTGFRN, PTGR1, PTGR3, PTHLH, PTK7, PTN, PTPN7, PTPN9, PTPRS, PTPRU, PXDN, PYGL, QPCT, QPCTL, QSOX2, RAB1A, RAB22A, RAB31, RAB6B, RAD23B, RALB, RARRES1, RARRES2, RBP1, RBP4, RBP7, RCN1, RECQL, REG1A, REG1B, REG3A, REG3G, REG4, RELT, REN, RET, RETN, RFESD, RFK, RGMA, RGMB, RGS18, RIDA, RIPK2, RMDN1, RNASE1, RNASE2, RNASE3, RNASE4, RNASE6, RNASET2, RNPEP, ROBO1, ROR1, ROR2, RPE, RPS6KA1, RRM1, RSPO1, RSPO3, RSPO4, RTN4IP1, RTN4R, RTP4, S100A12, S100A14, S100A16, S100A2, S100A4, S100A6, S100A7, SAA1, SAA2, SAA4, SAR1A, SARS2, SAT2, SBDS, SCARA5, SCARF1, SCARF2, SCG3, SCGB3A1, SCO2, SCUBE1, SCUBE3, SDF2, SDSL, SECTM1, SELENOW, SELL, SELP, SELPLG, SEMA3C, SEMA3E, SEMA3G, SEMA4A, SEMA5A, SEMA6A, SEMA7A, SEPSECS, SERPINA1, SERPINA10, SERPINA11, SERPINA12, SERPINA3, SERPINA4, SERPINA5, SERPINA9, SERPINB1, SERPINB13, SERPINB5, SERPINB8, SERPINE1, SERPINE2, SERPINF1, SERPINF2, SERPING1, SERPINH1, SEZ6L, SF3B4, SFRP1, SFRP4, SFTPB, SFTPD, SH3BGRL2, SH3BP2, SHBG, SHH, SHMT1, SIAE, SIGLEC1, SIGLEC12, SIGLEC14, SIGLEC5, SIGLEC6, SIGLEC7, SIGLEC9, SIRPA, SIRPB1, SIRPG, SLAMF6, SLAMF7, SLITRK1, SLITRK3, SLITRK5, SLITRK6, SMAD1, SMAP1, SMOC1, SMOC2, SMPD1, SMPDL3A, SNPH, SNUPN, SNX1, SNX8, SOD3, SORCS1, SORD, SPARCL1, SPATA20, SPHK1, SPINK1, SPINK2, SPINK4, SPINK6, SPINK7, SPINT1, SPINT2, SPINT3, SPOCK2, SPOCK3, SPON2, SPP1, SRA1, SRI, SRL, ST3GAL1, ST3GAL6, ST6GALNAC6, ST8SIA6, STAMBPL1, STARD5, STAT3, STAT6, STIM1, STX7, STX8, SUMO3, SVEP1, SWAP70, SYK, TAC1, TAFA5, TAGLN, TAGLN2, TALDO1, TAPBP, TAPBPL, TBCB, TBCE, TCEA2, TCL1A, TCN1, TCN2, TEC, TEK, TESC, TF, TFF1, TFF2, TFF3, TFPI2, TGFBI, TGFBR3, TGM3, TGM4, THBS2, THBS4, THSD1, THYN1, TIE1, TIGIT, TIMD4, TIMP2, TIMP3, TIMP4, TINAGL1, TIRAP, TLL1, TMEM132A, TMEM132B, TMEM132C, TMEM132D, TMEM190, TMEM9, TNC, TNFAIP3, TNFAIP6, TNFAIP8, TNFRSF11B, TNFRSF17, TNFRSF19, TNFRSF1A, TNFRSF1B, TNFRSF21, TNFSF12, TNFSF13B, TNFSF14, TNFSF15, TNFSF8, TNR, TNXB, TP53I3, TPI1, TPP1, TPSAB1, TPST1, TPST2, TREM1, TREM2, TREML2, TRIM3, TSG101, TSTD1, TTL, TWSG1, TXNDC15, TXNDC5, TXNL4B, TYRO3, UAP1, UBASH3B, UBE2F, UBXN2B, UCMA, UGDH, UGT1A6, ULK3, UNC5B, UNC5C, UNC5D, UPP1, UROD, UROS, USP15, USP8, UST, VASN, VAV1, VEGFA, VIM, VIT, VNN2, VOPP1, VPS26A, VSIR, VTA1, VTN, VWA1, VWA2, VWC2, VWF, WFDC1, WFDC2, WFDC5, WFIKKN1, WFIKKN2, WIF1, XRCC4, XXYLT1, YWHAB, ZG16B, ZYX

Column: 41386_2024_1807_MOESM1_ESM.xlsx-S8-Unnamed_2
Genes (1332): A2M, A4GALT, A4GNT, ABLIM3, ABO, ACADSB, ACADVL, ACAN, ACAP2, ACAT2, ACE, ACP1, ACP5, ACP6, ACVRL1, ACYP2, ADA2, ADAM22, ADAM23, ADAMTS13, ADAMTS5, ADAMTSL1, ADAMTSL2, ADGRE2, ADGRF5, ADGRG1, ADH1B, ADH5, ADH6, ADI1, ADIPOQ, ADSS1, AFM, AGRN, AGT, AHSG, AIF1L, AK1, AKR1A1, AKR1B1, AKR1C3, AKR1C4, AKR7A2, AKR7A3, ALAD, ALCAM, ALDH1A1, ALDH2, ALDH3A1, ALDH3B1, ALKBH3, ALPG, AMIGO2, AMY1A, AMY2A, AMY2B, ANG, ANGPT1, ANGPT2, ANGPTL1, ANGPTL3, ANGPTL4, ANKRD27, ANTXR2, ANXA1, ANXA11, ANXA2, ANXA4, ANXA5, AOC1, AP1G2, AP2A2, APCS, APLP2, APMAP, APOA4, APOA5, APOB, APOBEC3G, APOC1, APOC3, APOE, APOF, APOH, APOL1, APOL3, APP, ARB2A, ARF4, ARFIP1, ARG1, ARHGAP25, ARHGAP45, ARHGEF25, ARL3, ARRB1, ARSB, ARSK, ART3, ART4, ASAH2, ASF1A, ASGR1, ASIP, ASL, ASPH, ASPN, ASRGL1, ATP1B2, ATRN, ATXN3, AZGP1, B3GALT6, B3GLCT, B3GNT2, B3GNT8, B4GALT1, B4GALT2, B4GALT6, B4GALT7, BCAM, BCAN, BDH2, BDNF, BIN1, BMP7, BMPER, BOC, BPHL, BPI, BPIFA2, BPIFB1, BPNT1, BPNT2, BRSK2, BST1, BTC, BTD, BTN3A3, BTNL8, C1QC, C1QTNF3, C1QTNF5, C1QTNF9, C1S, C1orf198, C3, C4BPA, C5, C6, C7, C8G, C9, CA1, CA10, CA11, CA13, CA3, CA6, CA8, CACNA2D3, CADM1, CALCB, CAMP, CAPN2, CASP3, CASS4, CAT, CBL, CBLN1, CBLN4, CBR1, CBR3, CCDC126, CCDC134, CCDC80, CCL11, CCL14, CCL15, CCL16, CCL17, CCL18, CCL21, CCL22, CCL23, CCL25, CCL28, CCL3, CCL3L1, CCL4L1, CCL5, CCL7, CCL8, CCM2, CCN4, CCN5, CCNH, CCS, CD109, CD14, CD160, CD177, CD200, CD200R1, CD209, CD274, CD300A, CD300C, CD33, CD36, CD4, CD46, CD48, CD55, CD58, CD59, CD5L, CD7, CD72, CD8A, CDCP1, CDH17, CDH5, CDHR5, CDKN1B, CDNF, CDON, CEACAM8, CEL, CELA2A, CETN3, CFB, CFD, CFH, CFHR1, CFHR2, CFHR3, CFHR4, CFHR5, CFI, CFL2, CHAD, CHGA, CHI3L1, CHI3L2, CHIT1, CHKB, CHL1, CHRD, CHRDL2, CHST11, CHST12, CHST15, CHST4, CHST9, CILP2, CINP, CLEC11A, CLEC12A, CLIC5, CLINT1, CLMP, CLN5, CLPS, CLSTN2, CMBL, CMPK1, CNDP1, CNP, CNPY3, CNRIP1, CNTFR, CNTN1, CNTN2, CNTN4, CNTN5, CNTNAP2, COCH, COL10A1, COL11A2, COL15A1, COL18A1, COL1A1, COL2A1, COL3A1, COL6A1, COL6A2, COL6A3, COL9A1, COLEC11, COLEC12, COLGALT1, COMP, CPA4, CPB1, CPB2, CPLX1, CPM, CPN2, CPNE1, CPOX, CPQ, CPXM1, CPZ, CR1, CR2, CRABP2, CRADD, CRAT, CREB3L4, CREG1, CRELD1, CRHBP, CRIPTO, CRISP2, CRISPLD2, CRLF1, CRNN, CROT, CRP, CRTAC1, CRTAM, CRYBB1, CRYGD, CRYZ, CSF1R, CSF2RB, CSGALNACT2, CSRP1, CST1, CST2, CST3, CST4, CST5, CST6, CST7, CTRB1, CTRB2, CTSB, CTSD, CTSH, CTSO, CTSS, CTSV, CTSZ, CXCL1, CXCL10, CXCL12, CXCL16, CXCL5, CXCL6, CYB5A, CYB5R2, CYRIB, CYTL1, DAPK2, DARS1, DBI, DCLK1, DCTPP1, DCXR, DDOST, DDT, DECR2, DEFB1, DHX58, DKK1, DKK3, DLK1, DLK2, DLL1, DLL4, DNAJB1, DNAJB12, DNAJB14, DNAJB4, DNAJB6, DNAJC17, DNER, DNPH1, DPEP1, DPEP2, DPP7, DPT, DPY30, DSCAM, DSG2, DTD2, DTYMK, DUT, DYNLL2, EBI3, ECH1, ECHS1, ECI2, ECM1, EDAR, EDIL3, EFEMP1, EFNA3, EFNA5, EFNB2, EGF, EGFLAM, EGFR, EGLN1, ELANE, ELMO1, EMILIN3, ENG, ENGASE, ENO3, ENPEP, ENPP2, ENPP5, ENPP6, ENPP7, ENTPD5, ENTPD6, EPB41, EPHA1, EPHA10, EPHA2, EPHA4, EPHA5, EPHB1, EPHB2, EPHB4, EPO, ERAP1, ERAP2, ERBB3, ESAM, ESD, ESM1, ESS2, ETFA, EVA1C, F10, F11, F13B, F2, F5, F7, FABP1, FAH, FAIM, FAM151A, FAM171B, FAM177A1, FAM20B, FAM3B, FAM3D, FAS, FBLN1, FBLN5, FBP1, FBP2, FCER2, FCGR2A, FCGR2B, FCGR3B, FCMR, FCN1, FCN2, FCRL1, FCRL3, FCRL4, FCRL6, FCRLB, FER, FETUB, FGF23, FGFBP1, FGFBP3, FGFR1, FGFR3, FGG, FGL1, FGR, FH, FHIT, FIS1, FJX1, FKBP1B, FKBP2, FKBP4, FLRT2, FLRT3, FLT4, FMOD, FN1, FOLR3, FOXO3, FRZB, FSTL1, FSTL4, FTCD, FUT3, FUT5, FUT8, GAA, GALNT13, GALNT16, GAS1, GAS6, GATM, GCA, GCKR, GCLM, GDF15, GFER, GFRA1, GFRA2, GFRAL, GGH, GGPS1, GHR, GKN2, GLB1, GLCE, GLIPR2, GLO1, GLRX, GLRX2, GLRX3, GLTPD2, GM2A, GMPR2, GNLY, GNMT, GNPDA1, GNPTG, GOLM1, GP1BA, GP6, GPC1, GPC5, GPCPD1, GPNMB, GPX7, GRAMD1C, GREM1, GREM2, GRN, GSN, GSR, GSS, GSTA1, GSTM1, GSTM3, GSTM4, GSTO1, GSTP1, GSTZ1, GUK1, GXYLT1, GZMB, GZMK, H6PD, HADH, HAGH, HAPLN1, HAPLN4, HAVCR1, HAVCR2, HBZ, HDGF, HDGFL3, HDHD3, HEBP1, HEXB, HEXIM1, HEXIM2, HGD, HGFAC, HHIP, HIBCH, HK2, HMOX1, HNRNPAB, HOMER2, HP, HPGDS, HRG, HS6ST1, HSD17B14, HSP90B1, HSPA13, HSPB1, HSPG2, HTATIP2, HTN3, HTRA1, HYAL1, IBSP, ICAM1, ICAM4, ICAM5, ICOSLG, IDH1, IDI1, IDI2, IDUA, IFI16, IFIT3, IFNAR1, IFNGR1, IGDCC4, IGF1R, IGF2R, IGFALS, IGFBP1, IGFBP2, IGFBP3, IGFBP4, IGFBP5, IGFBP7, IGFLR1, IGLL1, IGLON5, IGSF3, IGSF8, IL10RB, IL12B, IL12RB1, IL15RA, IL16, IL17B, IL17RA, IL17RD, IL18R1, IL18RAP, IL1R1, IL1R2, IL1RAP, IL1RN, IL20RA, IL22, IL22RA2, IL27RA, IL2RB, IL33R, IL36R, IL5RA, IL6R, IL6ST, INHBB, INHBC, INPP5B, INSL5, INSR, IRAG1, IRF3, ISG15, ISLR2, ISOC1, ITGA2, ITIH1, ITIH2, ITIH3, ITIH4, ITIH5, ITLN1, ITPA, ITPKA, IVD, JAG1, JUND, KCNAB2, KDR, KIAA1549L, KIRREL2, KL, KLB, KLC1, KLK10, KLK11, KLK12, KLK13, KLK14, KLK3, KLK7, KLK8, KLKB1, KLRB1, KNG1, KREMEN1, KRT1, KRT20, KRT5, KYNU, LAG3, LAMC2, LANCL1, LAP3, LARGE1, LAYN, LBP, LCN1, LCN2, LCP1, LCT, LDHB, LDLRAP1, LEAP2, LECT2, LEFTY2, LEPR, LGALS2, LGALS3, LGALS3BP, LGALS4, LGALSL, LGMN, LHB, LIFR, LILRA2, LILRA3, LILRA4, LILRA5, LILRA6, LILRB1, LILRB2, LILRB3, LILRB5, LINGO1, LIPN, LMAN2L, LOXL3, LPO, LRIG1, LRIG3, LRP10, LRP11, LRP12, LRP4, LRP8, LRPAP1, LRRC15, LRRC32, LRRC4B, LRRTM4, LSAMP, LTF, LUM, LY75, LY9, LYPD3, LYPLAL1, LYVE1, LYZ, MAGI2, MAN1A2, MAN1C1, MAN2B2, MANBA, MANEA, MANF, MANSC1, MANSC4, MAPK12, MAPK13, MAPK3, MAPK8, MAPK9, MAPKAPK2, MAPRE1, MAPRE2, MASP1, MATN2, MATN3, MATN4, MAX, MBL2, MCEE, MCEMP1, MCF2L, MDGA1, MDGA2, MDK, MET, METAP1, METTL24, MFAP2, MFAP4, MFGE8, MGAT1, MGAT2, MGAT4B, MGP, MIA, MIF, MMAB, MMP1, MMP10, MMP12, MMP13, MMP19, MMP7, MMP8, MMP9, MPO, MPPED2, MRC2, MSMB, MSMP, MSR1, MST1, MTHFD2, MTHFS, MTHFSD, MTRF1L, MUC16, MVD, MX1, MXRA7, MXRA8, MYBPC1, MYOC, MYOM2, MYORG, MYZAP, NAAA, NADK, NAGK, NAGLU, NAGPA, NANS, NAPG, NAXE, NBL1, NCAM1, NCAM2, NCAN, NCR1, NCR3, NDE1, NDST1, NECTIN4, NELL1, NEO1, NETO1, NFASC, NHEJ1, NID1, NID2, NIT2, NLGN1, NMB, NME2, NME4, NMRAL1, NMRK1, NMT2, NNMT, NOG, NOTCH1, NOTUM, NPDC1, NPL, NPNT, NPPA, NPPB, NPTX1, NPTXR, NPW, NQO1, NQO2, NRCAM, NRP1, NRP2, NT5C2, NT5C3A, NT5C3B, NT5DC3, NT5E, NTF3, NTM, NTN1, NTN4, NTNG1, NTRK2, NTRK3, NUCB1, NUDCD3, NUDT12, NUDT2, NUDT5, OAF, OBP2B, OGN, OLFM1, OLFM2, OLFML3, OMG, OSMR, OXT, P4HB, PAICS, PAM, PARK7, PCBD1, PCDH10, PCDH9, PCNP, PCOLCE, PCOLCE2, PCSK1, PCSK2, PCSK7, PCSK9, PCYOX1, PDCD1LG2, PDCD5, PDCD6, PDCD6IP, PDE5A, PDGFD, PDGFRA, PDGFRB, PDGFRL, PDIA5, PDLIM1, PDLIM4, PDXK, PEAR1, PECR, PENK, PF4, PF4V1, PFKM, PGLS, PGLYRP1, PGLYRP2, PGLYRP3, PGM1, PGM2, PHPT1, PI3, PIGR, PILRA, PIP, PKDCC, PKP2, PLA2G12B, PLA2G2A, PLA2G7, PLA2R1, PLAAT2, PLAU, PLAUR, PLCG2, PLD3, PLEK, PLEKHA1, PLEKHA7, PLG, PLTP, PLXNA1, PLXNA4, PLXNB2, PLXNC1, PLXND1, PMM2, PNKP, PNLIPRP1, PNLIPRP2, PNP, POFUT1, POFUT3, POGLUT3, POLM, POR, POSTN, PPA1, PPA2, PPCS, PPIC, PPID, PPIE, PPIL1, PPP1R14A, PPP1R1A, PPT1, PRDX1, PREP, PRKCSH, PROC, PROK2, PROS1, PRSS2, PRSS22, PRSS27, PRSS3, PRSS57, PRSS8, PRTN3, PRXL2A, PSAP, PSAPL1, PSAT1, PSG3, PSG5, PSG9, PSMB4, PSMD9, PSME1, PSME2, PTEN, PTGDS, PTGES2, PTGFRN, PTGR1, PTGR3, PTHLH, PTK7, PTN, PTPN7, PTPN9, PTPRS, PTPRU, PXDN, PYGL, QPCT, QPCTL, QSOX2, RAB1A, RAB22A, RAB31, RAB6B, RAD23B, RALB, RARRES1, RARRES2, RBP1, RBP4, RBP7, RCN1, RECQL, REG1A, REG1B, REG3A, REG3G, REG4, RELT, REN, RET, RETN, RFESD, RFK, RGMA, RGMB, RGS18, RIDA, RIPK2, RMDN1, RNASE1, RNASE2, RNASE3, RNASE4, RNASE6, RNASET2, RNPEP, ROBO1, ROR1, ROR2, RPE, RPS6KA1, RRM1, RSPO1, RSPO3, RSPO4, RTN4IP1, RTN4R, RTP4, S100A12, S100A14, S100A16, S100A2, S100A4, S100A6, S100A7, SAA1, SAA2, SAA4, SAR1A, SARS2, SAT2, SBDS, SCARA5, SCARF1, SCARF2, SCG3, SCGB3A1, SCO2, SCUBE1, SCUBE3, SDF2, SDSL, SECTM1, SELENOW, SELL, SELP, SELPLG, SEMA3C, SEMA3E, SEMA3G, SEMA4A, SEMA5A, SEMA6A, SEMA7A, SEPSECS, SERPINA1, SERPINA10, SERPINA11, SERPINA12, SERPINA3, SERPINA4, SERPINA5, SERPINA9, SERPINB1, SERPINB13, SERPINB5, SERPINB8, SERPINE1, SERPINE2, SERPINF1, SERPINF2, SERPING1, SERPINH1, SEZ6L, SF3B4, SFRP1, SFRP4, SFTPB, SFTPD, SH3BGRL2, SH3BP2, SHANK3, SHBG, SHH, SHMT1, SIAE, SIGLEC1, SIGLEC12, SIGLEC14, SIGLEC5, SIGLEC6, SIGLEC7, SIGLEC9, SIRPA, SIRPB1, SIRPG, SLAMF6, SLAMF7, SLITRK1, SLITRK3, SLITRK5, SLITRK6, SMAD1, SMAP1, SMOC1, SMOC2, SMPD1, SMPDL3A, SNPH, SNUPN, SNX1, SNX8, SOD3, SORCS1, SORD, SPARCL1, SPATA20, SPHK1, SPINK1, SPINK2, SPINK4, SPINK6, SPINK7, SPINT1, SPINT2, SPINT3, SPOCK2, SPOCK3, SPON1, SPON2, SPP1, SRA1, SRI, SRL, ST3GAL1, ST3GAL6, ST6GALNAC6, ST8SIA6, STAMBPL1, STARD5, STAT3, STAT6, STIM1, STX7, STX8, SULT1A3, SUMO3, SVEP1, SWAP70, SYK, TAC1, TAFA5, TAGLN, TAGLN2, TALDO1, TAPBP, TAPBPL, TBCB, TBCE, TCEA2, TCL1A, TCN1, TCN2, TEC, TEK, TESC, TF, TFF1, TFF2, TFF3, TFPI2, TGFBI, TGFBR3, TGM3, TGM4, THBS2, THBS4, THSD1, THYN1, TIE1, TIGIT, TIMD4, TIMP2, TIMP3, TIMP4, TINAGL1, TIRAP, TLL1, TMEM132A, TMEM132B, TMEM132C, TMEM132D, TMEM190, TMEM9, TNC, TNFAIP3, TNFAIP6, TNFAIP8, TNFRSF11B, TNFRSF17, TNFRSF19, TNFRSF1A, TNFRSF1B, TNFRSF21, TNFSF12, TNFSF13B, TNFSF14, TNFSF15, TNFSF8, TNR, TNXB, TP53I3, TPI1, TPP1, TPSAB1, TPSB2, TPST1, TPST2, TREM1, TREM2, TREML2, TRIL, TRIM3, TSG101, TSTD1, TTL, TWSG1, TXNDC15, TXNDC5, TXNL4B, TYRO3, UAP1, UBASH3B, UBE2F, UBXN2B, UCMA, UGDH, UGT1A6, ULK3, UNC5B, UNC5C, UNC5D, UPP1, UROD, UROS, USP15, USP8, UST, VASN, VAV1, VEGFA, VIM, VIT, VNN2, VOPP1, VPS26A, VSIR, VTA1, VTN, VWA1, VWA2, VWC2, VWF, WFDC1, WFDC2, WFDC5, WFIKKN1, WFIKKN2, WIF1, XRCC4, XXYLT1, YWHAB, ZG16B, ZYX

Column: 41386_2024_1807_MOESM1_ESM.xlsx-S13-Unnamed_1; 41386_2024_1807_MOESM1_ESM.xlsx-S13-Unnamed_2
Genes (6): ADCK1, B3GLCT, GLRX5, GMPPB, HIBADH, TTLL12

Column: 41386_2024_1807_MOESM1_ESM.xlsx-S15-Table_S15_GO_and_KEGG_of_candidate_proteins_corresponding_genes_for_SA
Genes (13): ACP1, ADCK1, B4GALT2, DOC2A, EVA1C, FUCA2, GLRX5, GMPPB, HIBADH, MMAA, NDE1, PEAR1, TTLL12

Column: 41386_2024_1807_MOESM1_ESM.xlsx-S16-Unnamed_1; 41386_2024_1807_MOESM1_ESM.xlsx-S16-Unnamed_2
Genes (6): ACP1, B3GLCT, DOC2A, GMPPB, PEAR1, TTLL12
